Paper: PMC9251840 (part 2 of 3)
Source: Rummagene, which extracts columns of genes from supplementary tables. Genes are given as human symbols even where the study used another organism, and not in the table's order.

Column: MOL2-16-2470-s012.xlsx-AandD-symbol
Caption: Table S2. Total protein amount in sequential salt fractions  Click here for additional data file
Genes (252): ABAT, ABCB8, ACAP3, ACTB, ADAM8, ADAMTS2, ADAMTSL1, ADAP1, ADGRG6, ADPRHL1, AGRN, AHCY, AHDC1, AHRR, AMDHD2, AMPD3, ANKRD18B, ANKRD33B, ANP32A, ANP32B, APOLD1, ARHGDIA, ARHGEF39, ASB1, ATN1, AURKA, BANP, BCL2L1, BMP7, BRD4, BRSK2, C16orf95, C1QTNF3, CACNA2D4, CAPN15, CATSPER1, CAV1, CCNL1, CCR10, CD151, CD40, CDH4, CHD4, CLPB, COL1A1, COL27A1, CREB3L1, CRIP2, CSDE1, CSNK2A1, CUL1, CXXC5, DBN1, DEGS2, DENND2B, DGLUCY, DKK3, DNAAF5, DNAJB12, DNAJB6, DORIP1, DPF3, DPP4, DVL1, E2F8, EDN2, EIF4A2, ENO1, FADS1, FBXO31, FHL2, FHL3, FKBP8, FOXN2, FOXN3, FOXO6, FST, FUOM, GABPA, GABPB2, GLIPR1L2, GLIS3, GLUL, GMEB2, GNAS, GPD2, GRB7, GRIK4, H1-2, H2AX, H3Y1, HERC6, HIVEP3, HMGA1, HNRNPUL1, HOXC4, HOXC5, HPCAL1, ICE1, IER5, IFFO2, IFITM3, IGFBP6, IL17RC, IRF2BPL, JADE2, JPH2, KDM2A, KDM3B, KEAP1, KLHL5, KRT80, KRT81, LAMC1, LDB1, LRIF1, LRRC20, LRRC37B, MAP3K3, MCM7, MGAT1, MMP24OS, MRPL16, MRPL23, MRPL33, MTHFD1, MTMR3, MYL10, MYMK, MYO7B, NAB2, NABP2, NACC1, NANP, NECAB3, NELFCD, NLRX1, NOL4L, NPRL3, NPTX1, NRXN2, NUDT1, OSM, P3H3, PACS2, PCBP3, PCBP4, PCED1A, PEAR1, PHF19, PHF23, PHYKPL, PIGO, PKD1, PKP1, PLIN1, PLS3, POU6F1, PPCS, PPP2R2D, PRDM5, PRSS23, PSG1, PTBP1, PTCH1, PTK6, PTMA, RAB11FIP5, RAB27A, RBMS1, RBX1, REPS1, RFX3, RGS19, RNF220, RNF44, RNF6, RPL37, RPL9, RPS19, RPS6, RPTOR, RREB1, S100A13, SBK3, SCMH1, SCOC, SEMA5A, SH2B1, SH2D6, SH3BGRL3, SH3GL1, SHF, SHISA5, SKI, SLC35B2, SLC35H1, SLC9A8, SLCO4A1, SMAD3, SMARCE1, SMC1B, SNX5, SOCS5, SQSTM1, SRC, SREBF1, SRRM2, SSUH2, SUMF1, SYDE1, TAF1D, TARBP2, TBC1D22A, TBC1D9, TCF25, TFAP2C, TMEM225B, TMEM237, TMIGD3, TMSB10, TNS2, TP53RK, TPPP, TRIO, TSPAN32, TTLL3, TUBGCP3, TVP23C-CDRT4, UBE2C, UCKL1, USP17L11, USP21, VAMP2, VAMP5, WEE1, XXYLT1, YAP1, ZDHHC11, ZDHHC11B, ZDHHC20, ZEB2, ZFHX3, ZFP64, ZKSCAN7, ZNF24, ZNF335, ZNF384, ZNF462, ZNF512B, ZNF710, ZNHIT2

Column: MOL2-16-2470-s012.xlsx-BandC-symbol
Caption: Table S2. Total protein amount in sequential salt fractions  Click here for additional data file
Genes (2247): AASS, ABCA4, ABCA5, ABCB8, ABCB9, ABCC12, ABCC2, ABCG1, ABCG2, ABHD12, ABHD4, ABHD5, ABI3BP, ABL1, ABLIM1, ABLIM3, ABRA, ABTB2, ACAA2, ACIN1, ACKR3, ACKR4, ACOXL, ACSS2, ACTBL2, ACTL7B, ACTL8, ACTN1, ADA, ADAM12, ADAM17, ADAMTS1, ADAMTS12, ADAMTS14, ADAMTS15, ADAMTS16, ADAMTS17, ADAMTS18, ADAMTS2, ADAMTS3, ADAMTS5, ADAMTS6, ADAMTSL1, ADAMTSL3, ADAP1, ADARB1, ADCY1, ADCY8, ADGRA1, ADGRA3, ADGRF1, ADGRG1, ADGRG6, ADIPOR2, ADK, ADO, ADORA2B, ADRA1B, ADRA2A, ADRB1, AFAP1, AFAP1L2, AFF3, AFG1L, AGAP1, AGFG1, AGFG2, AGO2, AGPAT4, AGPS, AGTPBP1, AGTR1, AGTR2, AGXT2, AHCYL1, AHNAK, AHR, AIF1L, AIM2, AK4, AK5, AKAP1, AKAP13, AKAP19, AKAP6, AKAP7, AKIP1, AKIRIN2, AKR1A1, AKR1E2, AKT1, ALCAM, ALDH1A2, ALDH3A2, ALG10, ALG10B, ALK, ALOX5AP, ALPL, ALX4, AMFR, AMOTL1, ANGPT1, ANK2, ANK3, ANKFY1, ANKH, ANKRD13C, ANKRD28, ANKRD30B, ANKRD33B, ANKRD46, ANKRD50, ANKRD55, ANKS1B, ANO1, ANO6, ANOS1, ANTXR2, ANXA1, ANXA10, ANXA11, ANXA2, ANXA2R, ANXA3, ANXA5, AOAH, AOPEP, AP1B1, AP1S3, APBB2, APCDD1L, APH1B, APLP2, APOBEC3C, APOH, APOL2, APPL1, APPL2, ARAP2, ARB2A, ARF6, ARHGAP10, ARHGAP12, ARHGAP17, ARHGAP18, ARHGAP22, ARHGAP25, ARHGAP26, ARHGAP28, ARHGAP29, ARHGAP32, ARHGAP42, ARHGAP5, ARHGAP6, ARHGEF12, ARHGEF28, ARID3B, ARID5B, ARL4C, ARL6IP6, ARMH1, ARMH2, ARMH3, ARMH4, ARNT2, ARSJ, ART4, ASAP1, ASAP2, ASB2, ASB4, ASB6, ASB9, ASIC3, ASTN2, ATAD2, ATF3, ATF7IP2, ATG2B, ATG5, ATG7, ATOH8, ATP10D, ATP1A1, ATP1A2, ATP5F1C, ATP5F1E, ATP6V1G3, ATP6V1H, ATP8B4, ATP9A, ATPSCKMT, ATR, ATXN1, ATXN10, ATXN7, ATXN7L3B, AVL9, AVPR1A, B3GALNT2, B3GAT2, B3GNT2, B3GNT5, B4GALNT2, B4GALT5, BACH1, BACH2, BAG3, BAIAP2, BAIAP2L1, BASP1, BATF3, BBS12, BCAN, BCAR1, BCAR3, BCAS3, BCAT1, BCDIN3D, BCL2L10, BCL2L14, BCR, BDKRB1, BEGAIN, BEND5, BEST3, BET1, BICC1, BICD1, BIRC2, BLACAT1, BLK, BMP10, BMP4, BMP5, BMP6, BMPER, BNC1, BNC2, BNIP5, BOD1, BPGM, BPNT2, BRINP2, BTBD16, BTC, BTG1, C10orf90, C11orf87, C11orf96, C12orf75, C14orf132, C17orf67, C18orf63, C1GALT1C1, C1QTNF1, C1orf198, C2CD2, C2CD3, C6orf141, C7orf57, CA10, CA12, CA8, CABCOCO1, CABLES1, CACNA1A, CACNA1C, CACNA1I, CACNA2D1, CACNA2D4, CACNG5, CACNG6, CADM1, CALHM4, CALM1, CALM2, CAMK2D, CAMK4, CAMKK1, CAMSAP1, CAP2, CAPN2, CAPS2, CAPZA2, CAPZA3, CAPZB, CARD16, CARD18, CASC3, CASP5, CASS4, CASTOR2, CATSPERT, CAV2, CAVIN2, CBX8, CC2D2A, CCDC127, CCDC144A, CCDC150, CCDC171, CCDC187, CCDC190, CCDC54, CCDC85C, CCDC86, CCDC97, CCIN, CCK, CCL2, CCL20, CCN1, CCN3, CCN5, CCNH, CCNJL, CCP110, CCR1, CCR3, CCSER2, CD180, CD200, CD22, CD300H, CD36, CD58, CD69, CD70, CD83, CD9, CDC14B, CDC42BPA, CDC42EP1, CDC42EP3, CDC6, CDCP1, CDCP2, CDH1, CDH11, CDH13, CDH18, CDH2, CDH20, CDH3, CDH4, CDH5, CDH8, CDIN1, CDK14, CDK15, CDK18, CDK20, CDK6, CDKAL1, CDV3, CDYL, CDYL2, CEBPE, CELSR1, CEMIP, CEMIP2, CENPE, CENPF, CEP112, CEP128, CEP192, CEP295, CEP350, CERS4, CES5A, CETP, CFAP221, CFAP299, CFAP46, CFTR, CGN, CHD1, CHD6, CHD7, CHN2, CHRDL1, CHRDL2, CHRNA1, CHRNB3, CHST13, CHST15, CHST3, CHSY1, CIMIP1, CITED2, CLDN24, CLEC16A, CLIC4, CLIC5, CLINT1, CLIP2, CLMP, CLSTN1, CLTC, CLYBL, CMC2, CMIP, CMSS1, CMTM6, CMTM7, CMTM8, CNIH3, CNNM1, CNOT10, CNOT6L, CNR1, CNRIP1, CNST, CNTN5, CNTN6, CNTNAP3, CNTNAP3B, COA7, COL11A1, COL12A1, COL13A1, COL15A1, COL16A1, COL18A1, COL21A1, COL26A1, COL27A1, COL3A1, COL4A1, COL4A2, COL5A1, COL5A2, COL6A2, COL6A3, COL8A1, COL9A2, COLEC12, COMMD9, COPB1, COPRS, COPS6, COQ2, CORO2B, COTL1, COX18, CP, CPA2, CPA3, CPA4, CPE, CPLX2, CPNE7, CPQ, CRADD, CRB1, CREB1, CREB3L1, CREB3L2, CREB5, CREBBP, CREBRF, CRHBP, CRIM1, CRISPLD2, CRTAC1, CRYBA1, CRYBG1, CS, CSF2RB, CSNK1A1, CSNK1D, CSNK2A1, CSNK2A3, CSRNP1, CSRP1, CST3, CST5, CST7, CTAG1A, CTAGE1, CTAGE15, CTBP2, CTDSPL, CTIF, CTNNA3, CTNNB1, CTNNBL1, CTNND2, CTR9, CTSO, CUEDC1, CWC22, CWH43, CXCL12, CXCL6, CXCL8, CXXC5, CYP26A1, CYP26B1, CYP7B1, DAAM1, DAB1, DAB2IP, DACH1, DACT1, DAP, DAPK3, DAPP1, DAW1, DAZL, DCAF13, DCAF5, DCBLD1, DCBLD2, DCHS1, DCHS2, DCLK1, DCLK2, DCTN6, DCUN1D4, DDHD1, DDR2, DDX10, DDX31, DDX47, DDX60, DDX60L, DEFB112, DEK, DENND2B, DERA, DGKB, DGKD, DGKI, DHRS4, DIAPH3, DIO2, DIRAS3, DISC1, DKK1, DKK3, DLC1, DLG2, DLG5, DLGAP1, DLX3, DLX4, DMRTA2, DNAH12, DNAH17, DNAH5, DNAJB12, DNAJC24, DNAJC6, DNER, DNM3, DNPEP, DOCK10, DOCK2, DOCK4, DOCK9, DOK2, DOK5, DONSON, DOP1B, DPEP1, DPP4, DPT, DPYD, DPYSL3, DRAM1, DRAP1, DRC11, DRD1, DROSHA, DSN1, DST, DTNA, DTWD2, DUSP5, DUSP6, DUT, DYNC2H1, DYNLRB2, DYNLT3, DYSF, E2F7, EBF1, EBF2, EDIL3, EDN2, EED, EEIG1, EFHD2, EFNA5, EGFLAM, EGFR, EGLN3, EGR3, EHBP1, EHD3, EHF, EIF2B5, EIF4G3, ELF2, ELK1, ELK3, ELL, ELN, ELOVL1, ELOVL3, ELP4, EML1, EML4, EML6, EMP1, EMSY, ENAH, ENC1, ENG, ENO4, ENOX1, ENPP5, ENTPD6, EPB41L1, EPG5, EPHA2, EPHA4, EPHB2, EPHB4, EPS8, EPS8L2, EPSTI1, ERBB4, ERC2, ERCC4, ERCC6L2, ERG, ERGIC1, ERI1, ERI3, ERICH6B, ERN1, ERRFI1, ESD, ESRRG, ESYT1, ETNK2, ETS1, ETV4, ETV5, ETV6, EVA1A, EVA1C, EVL, EXO1, EXOC4, EXOC6, EXOSC3, EXOSC9, EXT1, EXT2, EYA2, F2RL1, FABP1, FABP5, FAM114A1, FAM117B, FAM124B, FAM13C, FAM163B, FAM209B, FAM25A, FAM3C, FAM50B, FAM9C, FANCC, FAR1, FASLG, FAT1, FAT3, FAT4, FBN1, FBN2, FBP1, FBXL4, FBXL7, FBXO32, FBXO34, FCHO2, FCHSD2, FCRL5, FERMT2, FEZ2, FGD2, FGF3, FGFBP3, FGGY, FHIP1A, FHIP2A, FHL2, FHOD3, FIG4, FIGN, FILIP1, FILIP1L, FIP1L1, FJX1, FLNB, FLRT2, FLRT3, FLT1, FLVCR2, FLYWCH2, FMN1, FMN2, FMNL2, FN1, FNDC3B, FNIP1, FNIP2, FOLH1, FOLR3, FOSL2, FOXB2, FOXE1, FOXN3, FOXP1, FRAS1, FRMD4A, FRMD4B, FRMD5, FRMPD2, FRMPD4, FRS2, FSCN1, FSIP1, FST, FSTL1, FSTL4, FTO, FYB1, FYN, GABBR2, GABRR2, GADD45A, GADD45B, GALNT12, GALNT13, GALNT15, GALNT16, GALNT3, GALNT5, GALNT6, GALNTL5, GALNTL6, GARIN2, GARNL3, GASK1B, GATA6, GATB, GBE1, GBX2, GCG, GCNT1, GDAP2, GDF10, GDF6, GDPD4, GEM, GEMIN6, GFAP, GFM1, GFRA1, GFRA2, GGA2, GGT5, GIMD1, GIPC2, GJA1, GKN1, GLB1L3, GLCE, GLDC, GLI2, GLI3, GLIPR2, GLIS2, GLIS3, GLP2R, GLRA1, GLRB, GLRX2, GLS, GMPR, GNA11, GNA14, GNAI1, GNG12, GNG4, GNL3L, GNPDA1, GOLGA4, GOLGA5, GOLIM4, GOLPH3, GOT2, GPA33, GPALPP1, GPAT3, GPATCH2L, GPC6, GPHN, GPM6A, GPR139, GPR176, GPR39, GPR45, GPR75-ASB3, GRAMD2B, GRAPL, GRB14, GREB1, GREM2, GRHL2, GRHL3, GRIA1, GRID2, GRIK2, GRIK4, GRIN2A, GRK3, GRM8, GRWD1, GSE1, GSG1, GSN, GSTO2, GTF2F2, GTF3C1, GUCA1B, GUCY1A1, GUCY1A2, GXYLT2, GYS1, H2BC12L, H2BC5, HACE1, HAS2, HAS3, HBD, HCN1, HDAC7, HDAC9, HDGFL1, HECTD2, HECW2, HEG1, HELZ, HEPACAM, HERC4, HHAT, HIBADH, HINT3, HIP1, HIPK2, HIVEP1, HIVEP2, HIVEP3, HLF, HLX, HMCN1, HMGA2, HMHB1, HNF4G, HOXA3, HOXB9, HPCAL1, HPS1, HRCT1, HRK, HS3ST5, HSD17B12, HSD17B6, HSF2, HSPA13, HSPA5, HTR1B, ICE1, IER2, IER5, IER5L, IFI44, IFI6, IFIT2, IFITM3, IFNB1, IFNGR2, IFT122, IGF1R, IGF2BP1, IGF2BP2, IGF2BP3, IGFBP3, IGFBP7, IGFL4, IKZF2, IL12A, IL1B, IL1R1, IL1RAPL1, IL21, IL31RA, IL34, IL6R, IL7, IL7R, ILDR2, IMPG2, INF2, INHBB, INPP4B, INPP5A, INSIG2, INSYN2B, INTU, IPCEF1, IPMK, IQCJ-SCHIP1, IQCM, IQGAP1, IQGAP2, IQSEC1, IRAK1BP1, IRF6, ISL1, ISLR, ITGA1, ITGA11, ITGA3, ITGA6, ITGB2, ITGB3, ITGB6, ITPK1, ITPKB, ITPR2, ITPRID2, ITPRIP, ITPRIPL2, IVL, IWS1, IYD, JAK1, JARID2, JAZF1, JCAD, JMJD1C, JPH2, JRK, JUP, KALRN, KANK1, KAT6B, KATNIP, KAZN, KCNA4, KCNC2, KCND2, KCNE4, KCNF1, KCNG1, KCNH1, KCNIP1, KCNIP3, KCNIP4, KCNJ1, KCNJ12, KCNJ15, KCNJ2, KCNJ5, KCNJ6, KCNK2, KCNMA1, KCNQ5, KCNS2, KCNU1, KCTD1, KCTD10, KCTD12, KCTD14, KCTD3, KDM2A, KDM2B, KDM4B, KIAA1549, KIAA1755, KICS2, KIF13A, KIF25, KIF27, KIF2A, KIF2B, KIF3C, KIF6, KIFC3, KISS1, KITLG, KLF10, KLF2, KLF4, KLF6, KLF9, KLHDC9, KLHL29, KLHL3, KLHL30, KLHL31, KLHL32, KLHL40, KLRC3, KMT2E, KRR1, KRT15, KRT78, KRT8, KRTAP4-8, KRTAP4-9, KSR2, KTN1, KYNU, LAMA2, LAMA3, LAMB1, LAMB3, LAMC2, LASP1, LAX1, LBH, LBR, LCE6A, LCOR, LCORL, LDLRAD3, LDLRAP1, LEPR, LGALS3, LGI1, LGR6, LHFPL2, LHX2, LHX8, LHX9, LIFR, LIMA1, LIMCH1, LIMD1, LIMS1, LIN28A, LIN52, LINGO1, LIPA, LIPF, LMCD1, LMNA, LMO1, LMO7, LMX1B, LNX1, LOC400499, LONP2, LOX, LPAR1, LPCAT2, LPGAT1, LPIN1, LPP, LRATD2, LRGUK, LRIG1, LRMDA, LRP1, LRP11, LRP12, LRRC1, LRRC17, LRRC28, LRRC32, LRRC37A, LRRC4C, LRRC7, LRRC75A, LRRC8D, LRRK1, LRRN3, LRRTM3, LSAMP, LSM3, LSMEM1, LUZP1, LUZP2, LYPD6B, LYPLAL1, LYRM1, LYRM4, LYST, LZTFL1, LZTS2, MACF1, MACROD1, MAD1L1, MAEA, MAFB, MAFK, MAGEB17, MAGEF1, MAGI2, MAL2, MALL, MAMDC2, MAML2, MAN2A1, MANBAL, MAP1B, MAP2, MAP2K3, MAP3K2, MAP3K20, MAP3K4, MAP3K7CL, MAP9, MAPK10, MAPK4, MAPK8, MAPK8IP1, MAPKAP1, MAPKAPK2, MARCHF10, MARCHF3, MARCHF6, MARF1, MAST2, MAST3, MAST4, MAX, MB, MB21D2, MBL2, MBNL1, MBNL2, MCU, MDGA1, ME2, ME3, MEA1, MEAK7, MECOM, MED10, MED15, MED20, MEGF10, MEI1, MELTF, MERTK, MET, METAP1D, METRNL, METTL15, METTL21A, METTL8, MFAP2, MFGE8, MFSD1, MFSD2B, MGARP, MGAT1, MGAT4C, MGLL, MGST2, MICAL2, MINAR1, MIPOL1, MITF, MKLN1, MMADHC, MME, MMP16, MMP17, MMP2, MMP3, MN1, MOBP, MOGAT1, MPP4, MPP7, MPZ, MREG, MRGPRX2, MRO, MRPL32, MRPL33, MRPL46, MRPS10, MRPS22, MRPS24, MS4A4A, MSR1, MSRA, MSRB3, MT2A, MTCL1, MTCL2, MTCL3, MTDH, MTHFD1L, MTHFD2, MTHFD2L, MTNR1B, MTR, MTRF1, MTRR, MUSK, MYEOV, MYH2, MYH8, MYL12A, MYLK, MYLK2, MYO10, MYO18B, MYO1B, MYO7B, MYOF, MYOZ2, MYPN, MYRIP, MYSM1, MYZAP, NAALADL2, NABP1, NAMPT, NANOS1, NAV1, NAV2, NBEA, NBPF6, NBPF9, NCAPG2, NCK2, NCKAP5, NCOA4, NCOA7, NCOR2, NDFIP1, NDST1, NDUFA12, NDUFAF6, NDUFV2, NEBL, NECTIN1, NECTIN3, NEDD1, NEDD4, NEDD4L, NEDD9, NEFM, NEK1, NEK6, NEK7, NENF, NEURL1, NF2, NFATC2, NFATC3, NFIB, NFIC, NFIL3, NGF, NHLH1, NIBAN2, NIN, NIP7, NIPAL2, NIPBL, NKAIN2, NKIRAS1, NKX2-4, NLGN1, NLK, NLN, NLRP1, NMBR, NMD3, NMNAT3, NNMT, NOCT, NOL8, NOTCH2, NOTCH2NLC, NOX4, NPAS2, NPAS3, NPC2, NPFFR1, NPFFR2, NPLOC4, NPY, NR1D2, NR2E3, NR2F1, NR3C1, NR3C2, NRDC, NREP, NRG1, NRG3, NRP1, NRSN2, NRXN3, NSA2, NSD1, NSMAF, NT5C1B, NTM, NTMT1, NTRK2, NTRK3, NUAK1, NUAK2, NUDCD3, NUDT12, NUDT15, NUDT4B, NUDT6, NUP93, NUP98, NUTM2G, NXF3, NXN, NXNL2, NXT1, NYAP1, OAS2, ODAD2, OGFRL1, OLFML2A, OMA1, OMG, OPCML, OPN3, OPTC, OR10J5, OR11H1, OR11H12, OR14K1, OR1J1, OR1M1, OR2W3, OR2Y1, OR4C46, OR52H1, OR5B2, OR6Q1, OSBPL10, OSBPL1A, OSBPL5, OSBPL9, OSER1, OSGIN2, OSR1, OTOGL, OTOL1, OXA1L, OXCT1, P3H2, PABPC4L, PACS1, PACSIN2, PADI2, PAFAH2, PAG1, PAK2, PALLD, PALM2AKAP2, PAM, PAN3, PAPPA, PAPSS2, PARD3, PARD3B, PARP10, PARP15, PARVA, PARVB, PAWR, PBOV1, PBX1, PCCA, PCDH15, PCDHGC3, PCED1B, PCID2, PCLO, PCNX1, PCNX4, PCOLCE2, PCSK1, PDE1A, PDE1C, PDE4B, PDE4D, PDE7A, PDE7B, PDE8A, PDE9A, PDGFC, PDGFRB, PDHX, PDIK1L, PDLIM1, PDLIM4, PDLIM7, PDP1, PDZD2, PDZD8, PDZK1, PECAM1, PEX14, PFDN1, PFKP, PFN2, PGCKA1, PGM3, PGRMC1, PGS1, PHACTR1, PHC2, PHF19, PHLDA1, PHLDB2, PHOX2A, PID1, PIERCE1, PIEZO2, PIGG, PIGU, PIGX, PIK3C2G, PIK3C3, PIK3CB, PIK3R1, PIM1, PITRM1, PIWIL3, PKD1L2, PKD2, PKIG, PKM, PLA2G15, PLA2R1, PLAU, PLCB4, PLCD4, PLCG1, PLCL2, PLCXD2, PLD1, PLEK2, PLEKHA5, PLEKHA7, PLEKHG3, PLEKHG4, PLEKHG4B, PLEKHG6, PLGLB2, PLK2, PLOD2, PLPP4, PLPPR4, PLSCR4, PLSCR5, PLXNA2, PLXNA4, PLXNB2, PMEPA1, PMP22, PMS1, PNPLA2, PNPT1, POLA2, POLK, POLR1A, POLR2M, POSTN, POTEA, POTEC, POU2F2, PPARD, PPCDC, PPM1E, PPM1H, PPP1R12A, PPP1R12B, PPP1R15B, PPP1R1C, PPP1R3C, PPP1R9A, PPP2R2B, PPP2R2D, PPP3CA, PRCD, PRCP, PRDM1, PRDM5, PRELID2, PRELP, PREP, PREX1, PRICKLE2, PRKACB, PRKAG2, PRKCE, PRKCH, PRKD1, PRKN, PRLR, PRNP, PROCR, PROKR1, PROS1, PRP4K, PRPH2, PRR16, PRR5L, PRRX1, PRSS23, PRSS35, PRUNE2, PSAP, PSAT1, PSD3, PSEN2, PSG3, PSMB7, PSMC5, PSMC6, PSMD1, PSMG2, PTAR1, PTBP2, PTCH1, PTEN, PTGER4, PTGES, PTGFR, PTGFRN, PTGIS, PTH1R, PTHLH, PTK2, PTPN1, PTPN14, PTPRB, PTPRD, PTPRG, PTPRJ, PTPRK, PTPRM, PTPRQ, PUDP, PUM1, PVALB, PWWP2A, PWWP3A, PYROXD2, QKI, QTMAN, RAB12, RAB27B, RAB29, RAB40AL, RAC2, RAD18, RAD23B, RAD51B, RAD54B, RAI14, RALGDS, RAP1B, RAP2B, RAPGEF1, RAPGEF2, RAPGEF4, RARA, RASA4B, RASSF10, RASSF5, RB1CC1, RBFOX3, RBM15B, RBM19, RBM20, RBMS1, RBMS3, RBPJ, RCAN1, RCL1, RCN1, RDH14, RDX, REELD1, REEP3, RELL1, RELN, RERE, REXO2, RFFL, RFK, RFLNA, RFPL4B, RFTN1, RFX3, RFX6, RGMB, RGS1, RGS17, RGS20, RGS3, RGS4, RGS5, RGS7, RHOBTB1, RHOBTB3, RHOT2, RHOU, RIC1, RICTOR, RIN1, RIN3, RIPK1, RIPOR2, RLIG1, RMP64, RND3, RNF144B, RNF145, RNF150, RNF185, RNF19A, RNF213, RNF214, RNF8, ROBO1, ROBO2, ROCK1, ROCK2, ROPN1L, ROR1, RPE65, RPH3A, RPL13, RPL37A, RPS29, RPS6KA2, RRAGA, RRAS2, RRBP1, RREB1, RSRC1, RTF1, RTKN2, RTN1, RTN4, RTN4R, RUBCNL, RUFY1, RUNX1, RUNX1T1, RUSC2, RUSF1, RUVBL1, RXFP1, RXFP2, RXRA, RYBP, S100B, SAA1, SACK1G, SACS, SAMD10, SAMD12, SAMD4A, SAMD5, SAMD9L, SAP30BP, SASH1, SAXO1, SBF2, SBSPON, SCARB1, SCD5, SCG2, SCHIP1, SCMH1, SCN4A, SCN5A, SCN8A, SCN9A, SCOC, SCRN1, SDC3, SDHA, SDHAF2, SDHAF3, SDK1, SEC14L1, SEC22B, SEL1L, SEMA3A, SEMA3C, SEMA3D, SEMA3E, SEMA4F, SEMA5A, SEMA5B, SEMA6D, SEPTIN10, SEPTIN11, SEPTIN9, SERGEF, SERINC2, SERPINA9, SERPINB2, SERPINE1, SERPINE2, SERTAD4, SETD3, SFI1, SFXN1, SFXN5, SGCE, SGIP1, SGMS2, SH2D4A, SH2D5, SH3BGRL3, SH3BP4, SH3BP5, SH3GL2, SH3PXD2B, SH3RF1, SH3RF2, SH3TC2, SHB, SHC3, SHC4, SHCBP1L, SHH, SHISA9, SHQ1, SHROOM3, SIGLEC15, SIK2, SIK3, SIL1, SIM1, SIPA1L1, SIPA1L2, SKI, SKIC8, SKOR1, SKP2, SLA, SLC12A8, SLC16A12, SLC16A7, SLC17A8, SLC1A2, SLC1A3, SLC1A4, SLC22A16, SLC22A23, SLC24A4, SLC25A26, SLC25A46, SLC27A2, SLC29A1, SLC2A13, SLC30A1, SLC32A1, SLC35F2, SLC38A4, SLC39A10, SLC3A2, SLC45A3, SLC46A2, SLC4A3, SLC4A7, SLC6A6, SLC7A11, SLC8A1, SLC9A7, SLCO2A1, SLF1, SLX4IP, SMAD3, SMAD4, SMAD6, SMAP2, SMCHD1, SMIM20, SMNDC1, SMOX, SMS, SMYD1, SMYD3, SNAI2, SNAP25, SNAP47, SNED1, SNRPE, SNRPN, SNTB1, SNTG1, SNTN, SNX18, SNX25, SNX33, SNX9, SORBS1, SORBS2, SORCS2, SORL1, SOST, SOWAHB, SOX13, SOX5, SP110, SP3, SPAAR, SPACA3, SPAG16, SPANXC, SPARC, SPATS2, SPATS2L, SPCS3, SPIDR, SPIN1, SPIN4, SPINT2, SPIRE1, SPMIP2, SPMIP3, SPOCD1, SPOCK1, SPON1, SPRED2, SPTBN1, SPTLC2, SRBD1, SRC, SREBF2, SRFBP1, SRGAP1, SRGAP2, SRGAP2B, SRGN, SRPK2, SRSF10, SS18, SSBP3, SSH1, SST, SSX2IP, ST3GAL1, ST3GAL2, ST3GAL3, ST3GAL5, ST6GAL2, ST7L, ST8SIA5, STAM2, STARD10, STARD13, STARD4, STAT4, STC1, STEAP1B, STEAP3, STK17A, STK3, STK31, STK32B, STK39, STK40, STMN2, STMND1, STOM, STOML1, STPG1, STRAP, STT3A, STX11, STX1A, STX3, STX5, STXBP5, STXBP6, STYK1, STYXL2, SUDS3, SUGCT, SUMO1, SUPT3H, SUSD1, SVEP1, SYBU, SYCE1L, SYN3, SYNE2, SYNJ2, SYNPO2, SYNPO2L, SYT1, SYT12, SYT14, SYT16, SYT8, SYTL2, TAAR9, TAB2, TACC2, TACSTD2, TAF8, TANC1, TANC2, TANK, TAX1BP1, TBC1D1, TBC1D23, TBC1D2B, TBC1D8, TBC1D9, TBPL1, TBX15, TBX21, TCEA2, TCEA3, TCF7L1, TCF7L2, TCN1, TCP11L2, TDG, TEAD1, TEDC1, TENM2, TENM3, TEX2, TEX26, TEX48, TFAP4, TFDP2, TG, TGFA, TGFBI, TGFBR2, TGFBR3, TGIF1, TGM2, TGM4, TGM5, THADA, THBS4, THOC1, THRB, THSD4, THSD7B, TIAM1, TIAM2, TIRAP, TLE1, TLE4, TLK1, TLK2, TLL1, TLN2, TLR2, TLR4, TM4SF18, TMC1, TMC5, TMCC1, TMCO4, TMCO5A, TMEFF2, TMEM120B, TMEM123, TMEM131, TMEM132D, TMEM135, TMEM154, TMEM158, TMEM163, TMEM17, TMEM170B, TMEM178B, TMEM184A, TMEM200A, TMEM212, TMEM215, TMEM217, TMEM237, TMEM40, TMEM44, TMEM64, TMEM67, TMEM9, TMOD3, TMPRSS7, TMTC1, TMTC3, TNC, TNFRSF11B, TNFRSF1A, TNFRSF8, TNFSF18, TNFSF4, TNIK, TNPO3, TNRC6A, TNS1, TNS3, TOMM20, TOMM34, TOMM7, TOX2, TP53INP2, TP63, TPD52, TPD52L1, TPM1, TPRG1, TPST2, TPTE, TRA2A, TRA2B, TRABD2A, TRAF3IP2, TRANK1, TRAPPC9, TRERF1, TRIB1, TRIL, TRIM2, TRIM25, TRIM34, TRIM38, TRIM42, TRIM43, TRIM47, TRIM55, TRIM67, TRIM8, TRIO, TRPC3, TRPC4, TRPC6, TRPM1, TRPM3, TRPV2, TSEN15, TSGA10, TSHZ2, TSHZ3, TSKU, TSN, TSPAN18, TSPAN2, TSPAN5, TSPAN9, TTC28, TTC39B, TTC8, TTC9, TTLL1, TTLL11, TTLL4, TTR, TUFT1, TUSC3, TXK, TXNDC16, TXNRD1, TXNRD3, TYW3, UBASH3B, UBE2E2, UBE2J2, UBE2QL1, UBE2U, UBE3D, UBTD2, ULK4, UNG, UPP1, UQCC1, URB2, URGCP, USF1, USP10, USP20, USP25, USP28, USP3, USP34, USP7, UST, UTRN, UTS2B, UVRAG, VAC14, VAMP7, VANGL1, VAPA, VASN, VAT1L, VAV2, VCAN, VCL, VDR, VEGFC, VEPH1, VGLL2, VGLL3, VGLL4, VMO1, VPS13A, VPS13B, VPS13D, VPS53, VRK2, VSTM2L, VTA1, VWA2, VWA5B1, VWCE, VWF, VXN, WASF3, WDFY2, WDFY3, WDPCP, WDR25, WDR27, WDR35, WDR70, WDR74, WDR89, WEE1, WIPF3, WIPI1, WNK1, WNT10B, WNT5A, WNT5B, WNT7A, WNT9A, WSB2, WSCD1, WT1, WWC1, WWC2, WWTR1, XAGE5, XDH, XPA, XPC, XPNPEP1, XRRA1, XXYLT1, YES1, YIPF5, YPEL5, YTHDF3, YWHAB, YWHAQ, ZBED11, ZBTB17, ZBTB20, ZBTB38, ZBTB40, ZBTB5, ZBTB7C, ZC3H12C, ZC3H12D, ZC3H6, ZCCHC24, ZCCHC9, ZDHHC11B, ZDHHC14, ZFAND2B, ZFAND3, ZFP37, ZFP64, ZFYVE28, ZHX2, ZMIZ1, ZMYM1, ZMYND8, ZNF148, ZNF195, ZNF251, ZNF280D, ZNF281, ZNF316, ZNF365, ZNF366, ZNF385B, ZNF385C, ZNF385D, ZNF395, ZNF462, ZNF474, ZNF519, ZNF564, ZNF611, ZNF638, ZNF655, ZNF664, ZNF683, ZNF7, ZNF716, ZNF737, ZNF782, ZNF827, ZNRF1, ZNRF2, ZRANB1, ZSCAN25, ZSWIM2, ZSWIM6, ZWINT, ZXDA, ZXDB

Column: MOL2-16-2470-s012.xlsx-BandD-symbol
Caption: Table S2. Total protein amount in sequential salt fractions  Click here for additional data file
Genes (207): AAK1, ABCA1, ACAT1, ACTR1B, ACYP1, ADAMTS1, ADAMTSL4, AGA, AJAP1, ARHGAP5, ARHGEF12, ARRDC2, ASPH, ATN1, ATP6V0A1, BBC3, BCAN, BCAS4, BCOR, BDKRB1, BIN1, BMS1, BNC1, BOK, C19orf38, C6orf120, CBLN1, CD248, CDC34, CELF4, CEP192, CERT1, CIDEA, CLIP1, CLIP4, CLK4, CLOCK, CNOT9, CPNE7, CTCFL, CTNNA1, CTNNAL1, CYTH3, CYTH4, DCAF5, DDIT4, DERL2, DNAH5, DPF3, DPP8, E2F1, EAF2, EDN2, EGFLAM, EGLN1, EHD3, EIF4E, EIF4G1, EIF4G2, EMP3, ENC1, EPC2, ERAP1, EVA1A, FAM174B, FCGR2A, FCMR, FMC1-LUC7L2, FOLR1, FSTL1, FUS, GAD1, GCFC2, GPSM1, GSE1, GTF2A1, GTPBP6, H4C6, HAAO, HDGFL3, HHEX, HNRNPA1L2, HNRNPH3, HOXC8, HS6ST1, HSF2BP, HSP90AA1, HSPG2, IL17REL, IL1B, INO80, IQCJ-SCHIP1, IQSEC1, ITGB1BP1, IVNS1ABP, KCNMA1, LAPTM4A, LAT2, LPAR1, LPIN1, LSM4, LZTS2, MALL, MAZ, MEX3B, MIDN, MRPL19, MRPS22, MTCL2, MUSK, NBN, NDRG2, NDST1, NFIX, NGEF, NLGN2, NME6, NOTCH2, NPEPL1, NPM1, NSMAF, NTMT1, OLFML2A, OR2V1, PAM, PAQR7, PARP3, PARVB, PAXIP1, PCBP3, PDGFRB, PDS5B, POGZ, POLE4, POU2F2, PREX1, PRPSAP1, PSMD11, PTMA, PTPRF, RAI14, RAP1GDS1, RBM25, REEP3, REV1, REXO1, RGS10, RMDN1, RPL30, RPL35A, RPS13, RSRC2, RSRP1, RTN4, SELENOT, SERBP1, SERPINA3, SERTAD2, SETD1A, SFMBT1, SH2D4A, SHLD2, SIM2, SLC29A3, SLC2A5, SLC4A8, SLCO4A1, SMNDC1, SNX16, SPARC, SRSF7, ST3GAL4, STAG1, STC2, STK10, SUPT20H, SURF4, SYN3, TAF4, TCFL5, TEAD1, TMEM40, TMEM92, TNFRSF11B, TNRC18, TOB2, TOM1L2, TRIM44, TRIM55, TRIOBP, TUBB6, UBE2QL1, UBE2R2, UBTF, VDAC2, VGLL3, VGLL4, WNT9A, ZBTB14, ZC3H6, ZFP36L1, ZFP62, ZKSCAN2, ZMIZ1, ZMYM4, ZNF253, ZNF398

Column: MOL2-16-2470-s012.xlsx-CandD-symbol
Caption: Table S2. Total protein amount in sequential salt fractions  Click here for additional data file
Genes (1122): A4GALT, ABCD4, ABHD16B, ABL1, ABLIM2, ABTB3, ACCS, ACER3, ACOD1, ACOT11, ACSL4, ACTL7B, ADAM12, ADAM17, ADAMTS16, ADAMTSL1, ADAP1, ADAT2, ADGRA3, ADORA2B, AEBP2, AFAP1, AFF1, AGRN, AHDC1, AHNAK, AHNAK2, AHRR, AJUBA, AK5, AKAP10, ALCAM, ALDH1A2, ALDOA, ALG3, ALOX5AP, AMOTL2, ANAPC13, ANKRD1, ANKRD12, ANKRD2, ANKRD50, ANKRD52, ANKRD55, ANKRD9, AP2A2, AP5B1, APH1B, APLN, APOL3, ARAP3, ARC, ARF6, ARHGAP23, ARHGAP27, ARHGAP29, ARHGAP4, ARHGDIA, ARHGEF16, ARHGEF17, ARID1A, ARID2, ARID3A, ARID5B, ARL4A, ARMC8, ARRDC2, ASAP2, ASB1, ASB2, ASB7, ASL, ATF3, ATF4, ATF7IP, ATG14, ATG4B, ATG5, ATL3, ATOH8, ATOX1, ATP1B1, ATP2A2, ATPSCKMT, ATXN10, AVPR2, BAD, BAIAP2, BASP1, BAZ2B, BBC3, BCAN, BCAR1, BCL11B, BCL2L1, BCL3, BCL7C, BCL9L, BCOR, BDH1, BDKRB2, BDNF, BFSP1, BICD1, BIN1, BLK, BMP1, BMP4, BMP7, BMPER, BNIP2, BOLA1, BPI, BPIFB1, BRWD3, BSG, BST1, BST2, BTD, C11orf58, C11orf65, C11orf71, C17orf67, C17orf75, C1orf94, C7orf57, C8orf58, CACNA2D4, CADM4, CAMTA1, CAP1, CAPN2, CASD1, CATSPER1, CAV1, CAVIN2, CBL, CBX2, CBX6, CCBE1, CCDC102A, CCDC106, CCDC124, CCDC57, CCDC66, CCDC85C, CCN1, CCN5, CCND1, CCNF, CCNI, CCNYL1, CD28, CD34, CD82, CDC16, CDC27, CDC42EP1, CDC42EP2, CDC7, CDCP1, CDH11, CDH24, CDH4, CDK17, CDKL1, CDKN2A, CELF4, CEP164, CEP290, CEP41, CFAP251, CFAP45, CHCHD2, CHD2, CHD9, CHGB, CHML, CHST11, CHST15, CHST3, CIITA, CILK1, CITED2, CLDN4, CLEC16A, CLIC4, CLIC5, CLIC6, CLIP2, CLMP, CMIP, CNGB1, CNIH1, CNIH3, CNP, COG1, COL16A1, COL4A2, COL5A1, COL5A3, COL6A1, COL6A3, COLGALT1, COMMD2, COPB1, COQ2, CORO2A, CPA5, CPNE7, CPZ, CRABP2, CRB2, CREB1, CREB3L1, CRHBP, CRIPTO3, CRTAC1, CRYBG2, CSF1, CSF2, CTLA4, CTNNA1, CTR9, CTSC, CTSD, CTXN2, CUBN, CUEDC1, CUX1, CWC27, CXCR5, CXXC5, CYP11B2, CYP1A1, CYP26B1, CYP4V2, CYTH3, CYTH4, DAAM2, DAB2IP, DDAH1, DDX17, DDX19B, DDX21, DDX47, DDX5, DENND3, DGKD, DHX15, DHX37, DICER1, DKK3, DLX2, DNAH5, DNAJB5, DNPH1, DPF3, DPY19L4, DPYSL2, DRAM1, DRC8, DSTYK, DTD2, DTWD2, DUSP1, DUSP12, DUSP5, DYNC2I1, DYRK1A, E2F6, ECT2, EEF1A1, EEF1A2, EFEMP1, EFHD2, EFNA5, EGFL7, EGFLAM, EGFR, EHD1, EHD2, EIF1, EIF1AD, EIF2B2, EIF3F, EIF4H, ELFN2, ELL, ELN, EME1, EML1, ENAH, ENC1, ENO3, EPAS1, EPHA2, EPM2AIP1, ERCC6L2, ERGIC1, EVA1A, EWSR1, EXOC5, EXT1, EYA2, EYS, EZR, FADD, FAM114A2, FAM120B, FAM151A, FAM167A, FAM204A, FAM20B, FAM240C, FAM43A, FAT1, FBLN2, FBN2, FBXO5, FCRLB, FGD6, FGF18, FGF2, FGR, FJX1, FKBP1A, FLNB, FLNC, FLT1, FMNL1, FOLR3, FOSL2, FOXD2, FOXK1, FOXK2, FRA10AC1, FRMD6, FST, FTH1, FUT6, FUT8, FXR1, FYCO1, FZD2, FZD6, GALNT12, GALNT2, GAPDH, GART, GAS2, GAS6, GAS7, GDF10, GDF15, GDF5, GET4, GFAP, GFRA1, GIGYF1, GIPC1, GLI2, GLI3, GLIS3, GLO1, GMFB, GNA12, GNA15, GOLM2, GOT1, GPATCH8, GPC1, GPR156, GPR176, GPRC5A, GPRC5C, GPX1, GRAP2, GRAPL, GRIK2, GSE1, GSG1, GTF2H1, GTF2I, GTF2IRD1, GTF3C3, GTF3C4, GTF3C6, GTSF1L, GYPC, H1-3, H1-5, H2AC11, H2AC15, H2AC16, H2AC17, H2AC18, H2AC8, H2BC10, H2BC12, H2BC4, H2BC5, H3C15, H3C2, H3C3, H3C4, H4C15, H4C2, H4C3, H4C5, H6PD, HAPSTR1, HBE1, HCN4, HDAC11, HDAC2, HDAC5, HDGF, HEG1, HEXIM1, HIPK3, HIVEP1, HLCS, HLX, HMGXB4, HNRNPD, HOOK2, HOXC9, HS1BP3, HSP90AA1, HSPA8, HSPG2, HYI, IBTK, ID3, IDNK, IFFO2, IFITM3, IGF1, IGF2BP1, IGFBP3, IL11, IL1B, IL1R1, IL6, IL7R, ILF3, IMPACT, INSIG1, IPO7, IQCJ-SCHIP1, IQGAP2, IRAK2, IREB2, IRF1, IRF2, IRF2BPL, ISG15, ITGA11, ITGB2, ITGBL1, ITSN2, JADE2, KAT5, KAT6A, KAZN, KBTBD7, KCNG1, KCNJ12, KCNK17, KCNK3, KCNMA1, KCNQ1, KCNU1, KCTD11, KDM2B, KIAA1755, KIFC3, KIRREL3, KITLG, KLC1, KLF11, KLF16, KLF2, KLF7, KLHL26, KLLN, KMT2A, KMT2D, KMT2E, KMT5B, KNL1, KPNB1, KRT7, KRT80, LACTB, LAMA5, LAMB2, LAMP1, LAPTM4A, LASP1, LATS2, LEKR1, LEMD1, LGALS3BP, LHFPL2, LIF, LIMD2, LIMS2, LITAF, LLGL1, LMNA, LMNTD1, LNPEP, LOC102724652, LOXL2, LPAR1, LPIN1, LRP6, LRRC8A, LRRC8D, LRRK1, LTBP2, LUC7L2, MAFB, MAFG, MAGEF1, MAML3, MAN2A1, MAN2C1, MAP10, MAP3K14, MAP4K5, MAPK12, MAPK9, MAPRE1, MARCHF8, MB21D2, MBD5, MBNL1, MBNL2, MBP, MCAM, MCU, MDM4, ME3, MED13L, MEF2D, MEIS2, MEMO1, METRNL, METTL27, METTL2B, METTL9, MGAT3, MGMT, MICAL2, MIDEAS, MIS18BP1, MKKS, MKNK2, MKRN3, MLN, MME, MMP17, MOK, MORF4L1, MOV10, MPDU1, MPDZ, MPZL1, MRPL1, MRPL39, MRPL44, MRPS22, MSLN, MTA1, MTF2, MTFP1, MTHFD1L, MTMR1, MTMR12, MTMR2, MTREX, MTX3, MVP, MXRA7, MYC, MYEOV, MYLK, MYO18B, MYO1E, MYOF, MYRF, NAA38, NAB1, NAE1, NAMPT, NARF, NAV2, NCAM1, NCAPG, NCOA4, NCOA6, NCOR2, NDST1, NDUFAF1, NDUFB1, NDUFB11, NDUFS7, NEK6, NEXN, NFATC2, NFE2L2, NFIX, NFX1, NGF, NIBAN2, NLRP6, NME4, NMI, NMNAT2, NOG, NR2E3, NR2F6, NRAS, NRN1, NRXN2, NRXN3, NSMAF, NSUN2, NT5C, NT5C1B, NTMT1, NTRK3, NUAK1, NUAK2, NUCLEOLIN, NXNL2, NYAP1, ODAD2, OLIG2, OMG, OR14K1, OR1I1, OR2V1, ORC6, P2RY6, P3H4, P4HTM, PABPC1, PAFAH1B1, PAK1, PAK6, PAM, PANK2, PAPOLA, PARD3B, PARP4, PAX8, PCBP3, PCGF5, PCID2, PCNX1, PDE4D, PDE6D, PDGFB, PDGFC, PDGFRB, PDIA3, PDLIM4, PDLIM7, PEG10, PES1, PEX26, PFN1, PGAP1, PHC2, PHF20, PHF21A, PHF23, PHF3, PHF8, PHLDA1, PHLDB2, PI16, PIAS2, PIEZO2, PIGV, PIK3R1, PIM1, PIM3, PIP4P2, PIPOX, PITPNM3, PKM, PKNOX2, PKP3, PLAC1, PLAC8, PLB1, PLCB4, PLCL2, PLEC, PLEKHA6, PLEKHG2, PLEKHG6, PLIN3, PLK1, PLOD2, PLS1, PLXDC1, PLXNB2, PNO1, PODXL, POGZ, POLM, POLR2A, PON2, POU2F2, PPCDC, PPIF, PPL, PPM1H, PPP1CB, PPP1R1C, PPP1R9B, PPP2R3A, PPP4R3B, PPRC1, PRDM11, PRDM15, PREX1, PRKAA1, PRKAG2, PRKCH, PRKN, PRMT8, PRNP, PRR23E, PRR5L, PRRC2B, PRSS16, PRSS27, PSAP, PSCA, PSG1, PSG11, PSG6, PSG7, PSG8, PSG9, PSMA1, PSMA6, PSMC3, PSMD9, PSME3IP1, PSME4, PSMG1, PTBP1, PTCH1, PTGIS, PTH2R, PTPN14, PTPRG, PTPRQ, PUM2, PWWP3A, PXN, PYGB, QRICH1, RAB40AL, RACK1, RAD50, RAD51D, RAD54L2, RAI1, RAMP1, RANGAP1, RAP1GAP2, RAP2B, RARA, RASA3, RASGRF1, RBBP6, RBM12, RBM33, RCOR3, RDH14, REEP3, RERE, REV3L, RFLNA, RGMB, RGS10, RGS3, RGS6, RHBDF2, RHOG, RIN1, RIN3, RIPOR3, RMND5A, RNF135, RNF145, RNF212, RNF24, ROBO4, RPL11, RPL26, RPL27, RPL3, RPL36A-HNRNPH2, RPL38, RPL6, RPS26, RPS6KA2, RPTOR, RRAS, RRP15, RTN4, RTP3, RUFY3, RUNX1, RUSC2, RXFP2, RXRA, RYBP, S100A2, S100A3, S100A6, SACK1D, SAMD12, SAMD4A, SASH1, SATB1, SBF2, SBNO2, SCAF8, SCARB1, SCG2, SCGB1A1, SCX, SDC1, SDC3, SDC4, SDK1, SEC14L1, SEC22B, SECISBP2L, SECTM1, SEMA7A, SENP6, SEPTIN10, SEPTIN7, SERP2, SERPINA3, SERPINB8, SERPINE1, SERPINH1, SET, SETD1B, SETDB1, SF3B3, SGSM2, SH2B3, SH2D6, SH3BP1, SH3BP4, SH3PXD2A, SHANK3, SHB, SHC1, SHISA4, SHISAL1, SHROOM3, SIL1, SIRT5, SKA2, SKA3, SLAIN2, SLC12A8, SLC16A5, SLC22A4, SLC25A36, SLC25A45, SLC27A2, SLC29A1, SLC35D2, SLC35D4, SLC38A2, SLC43A3, SLC44A1, SLC4A1AP, SLC5A10, SLC61A1, SLC6A6, SLC7A5, SLC9A5, SLC9D1, SLCO4A1, SLF2, SLMAP, SMAD3, SMAD4, SMAD6, SMARCD3, SMIM15, SNAI1, SNCG, SNRPB, SNRPC, SNRPD3, SNX21, SNX32, SOCS3, SORL1, SOX11, SPART, SPEG, SPESP1, SPIDR, SPIN1, SPNS1, SPRED2, SQSTM1, SRGAP1, SRGN, SRM, SRRM1, SRSF1, SRSF3, SRSF9, SSH1, SSTR2, ST3GAL1, ST7L, STAT1, STAT6, STK10, STK11, STK31, STMN1, STMND1, STMP1, STRA6, STX10, SUDS3, SULT2B1, SUMO1, SUMO3, SUPT3H, SURF6, SUSD1, SYN3, SYNJ2, SYNM, TASOR, TBC1D22A, TBCA, TBL1X, TBL1XR1, TBX3, TCEAL1, TDP1, TEAD1, TENT5A, TET3, TEX28, TFAP2A, TFAP2C, TFE3, TGIF1, TGIF2-RAB5IF, TGM6, THOC5, THY1, TIAM1, TIFAB, TIMP3, TJAP1, TK2, TKT, TMBIM4, TMC1, TMCC2, TMCO4, TMEM134, TMEM156, TMEM165, TMEM170B, TMEM190, TMEM200B, TMEM230, TMEM239, TMEM242, TMEM40, TMEM68, TMPRSS5, TNC, TNFRSF10B, TNFRSF1A, TNFSF8, TNRC18, TOM1L2, TOR1AIP1, TPD52, TPM1, TPST2, TRABD, TRAF3, TRAF4, TRAP1, TRIB1, TRIB2, TRIB3, TRIM13, TRIM43, TRIM46, TRIM56, TRIM8, TRIO, TRIOBP, TRIP12, TRIP6, TRPC4AP, TSN, TSPAN15, TSPAN2, TSPAN32, TSPYL2, TSSC4, TTC7A, TUBB6, TUG1, TXN2, TXNDC15, TXNL1, TXNRD2, TYW5, UAP1, UBA3, UBC, UBE2B, UBE2D3, UBE2E1, UBE2H, UBE2L3, UBE2Q1, UBE2Z, UHMK1, UHRF1, UNCX, UPK2, UPP1, UQCC6, UQCR10, USF2, USP11, USP22, USP24, USP3, USP47, VEGFC, VEZF1, VIM, VIRMA, VPS51, VSIR, VXN, WBP4, WDR36, WEE1, WNT10A, WNT7A, WNT7B, WRNIP1, YAF2, YAP1, YARS2, YES1, YWHAH, YWHAZ, ZBED5, ZBTB1, ZBTB38, ZBTB4, ZBTB40, ZBTB45, ZBTB7B, ZC3H12A, ZC3H12C, ZC3H4, ZC3H7A, ZCCHC24, ZEB2, ZFP1, ZFP36, ZFP36L1, ZMIZ1, ZMYND8, ZNF106, ZNF217, ZNF292, ZNF317, ZNF343, ZNF385B, ZNF423, ZNF467, ZNF473, ZNF507, ZNF595, ZNF692, ZNF710, ZNF775, ZNF821, ZNF839, ZP1, ZSCAN25, ZSCAN30, ZWILCH, ZYX
